Source: Rummagene, which extracts columns of genes from supplementary tables. Genes are given as human symbols even where the study used another organism, and not in the table's order.

Genes (9): SP1, SP2, SP3, SP4, SP5, SP6, SP7, SP8, SP9
Column: 216_2021_Article_3562.nxml--Sequence_ID
Caption: multiple times in the MPS dataset obtained from the final round of selection (round 1**4**)  Sequences obtained from round 14 of selection exhibiting more than 25 total readsSP1SP2SP3SP4SP5SP6SP7SP8SP9SP10SP11SP12SP13SP14SP15

Paper: PMC8437879
